Source: Rummagene, which extracts columns of genes from supplementary tables. Genes are given as human symbols even where the study used another organism, and not in the table's order.

Genes (28): SNRPE ATF3 PCLAF HSPE1 EBP MSTO1 ZFAND2A SEC61G TMA7 LDHB ROMO1 E2F1 IER2 MAFF DUSP1 CSRNP1 HES1 DDIT3 COX8A BRF2 DUSP2 UQCC2 TMSB15A JUN RMI2 CHAC2 NUDT1 SNRNP25
Column: 41467_2025_65679_MOESM6_ESM.xlsx-Figure_6e-Unnamed_0

Paper: PMC12660308
